Paper: PMC6347374
Gene lists read by software from the paper's tables and supplementary files (Rummagene). Names were converted to human gene symbols, whatever the organism studied; row order is not kept.

Column: v1.xml-Table_1-Unnamed_0
Genes (10): ARID2, MSH2, BRAF, NRAS, PIK3CA, NF1, MLH3, TP53, MLH1, MSH3
